Paper: PMC8594476
Source: Rummagene, which extracts columns of genes from supplementary tables. Genes are given as human symbols even where the study used another organism, and not in the table's order.

Column: supp_078804.121_Supplementary_Tables.xlsx-Table_S4-gene_name
Caption: Supplemental Material
Genes (235): LRRFIP1, SPTAN1, LYPD8, TLN2, YWHAG, PPFIA2, MADD, ARHGAP32, ATP1B1, SF3B1, NFAT5, NEFL, SCFD1, EWSR1, G3BP2, DZIP1, DHX36, KDM5A, PCDH9, ADD2, PSAP, TOMM7, RPL27, FOCAD, GOLGB1, AVIL, GRIA2, DDX1, PNISR, KCNMA1, GDA, FHIP2B, CADM3, CSPP1, TUBB2A, FMN1, AFF3, PPIG, HSPH1, GRIK2, HSP90AA1, CADPS, EEA1, FAIM2, NRG3, DGKA, TUBA4A, ATRNL1, RBBP6, CHN1, NEMF, VPS53, SPARCL1, SRRM2, TUT4, CKAP2, CPLANE1, UBAP2L, PPP2R5C, CCAR1, RTN1, TMCO1, ATP1A1, TTC3, STXBP1, ATP2B1, TTLL7, ROCK1, EEF1A2, RPS8, CAMK2N1, SH3PXD2A, TUT7, MAPK10, CELSR2, RAD51C, ATP2A2, HSP90AB1, KIAA1549, STMN1, XKR6, DDX17, ZBTB7A, KIF3B, YLPM1, CIRSR, STX1B, MRPL47, BAIAP3, RB1CC1, CCDC88A, LUC7L3, HERC1, PCLO, PSME3IP1, VPS35, INPP5F, PRRC2C, MAP1B, CCSAP, IFT27, KSR2, SCAPER, ENTREP3, ASH1L, UPF2, RPL23, EIF4G3, ANAPC4, ANKRD11, TMEM63B, RHOT2, SETD5, NOP53, UNC80, CYFIP2, PER2, MAN2A2, IGSF9B, RPL34, FUBP1, KMT2C, SEPTIN5, SPAG9, TENM2, CEP290, SREK1IP1, SMARCA2, NSD3, KIF1A, DYNC1I1, GNAS, ERC2, RSF1, CCDC136, NAT14, PSD3, SRPK2, YWHAB, MEF2C, SF3B6, LARP1, GUCY1B1, NBEA, RIF1, ACD, PTK2B, GRIN1, DNM1, SHANK2, DDX27, SREK1, PUM3, GPI, ATP6V1B2, CLU, UQCRB, KIAA1217, RPL8, AP3D1, HCN1, BCR, EPHA4, HERC2, CLK4, PUF60, KMT2E, RBFOX2, DDX24, HOOK3, JMJD1C, TMX4, ZNF644, FRMD4A, RBM25, NACA, EGR1, BAZ2A, PHYHIPL, ATG4B, KIF1B, BAZ1B, FRAS1, NEIL1, ANKRD17, MYH10, ANKRD36C, PPP1R12A, ADGRB1, PEX6, VARS1, SRSF11, FDFT1, NDRG4, KIF21A, DHX30, PHIP, FBXW7, DTYMK, PURA, EIF5, ZC3H13, RANBP2, RYR2, NF2, ADGRB2, AKAP11, RPL35, GUK1, SYNE1, NPAS2, RHOT1, ATP2B2, NCOR1, ARGLU1, RAPGEF2, AHI1, UQCRC1, SLC38A6, WAC, ANKRD12, N4BP2L2, RPS29, WNK1, MYT1L, TJP1, ARHGAP21, SYF2, CHD3, RPL19, FARS2, SGCE, GPX4, CHD9, PRKCE

Column: supp_078804.121_Supplementary_Tables.xlsx-Table_S6-gene_name
Caption: Supplemental Material
Genes (61): MGAT4C, MYO5B, ZEB1, MZT2A, CRYL1, CERT1, DTNA, GRIA1, RNFT2, BAZ2B, NCR3LG1, BMPR2, TRIM44, LATS1, NPAS3, QRICH1, AGAP1, DLGAP1, RASAL2, SLC44A5, CDC42BPA, AMN1, ECHDC2, HAT1, OTUD7A, PKN2, SAE1, EPB41L2, SSBP2, YY1AP1, ZNF638, RFX3, MNAT1, FAM222B, RBM6, RPAIN, RUNDC1, PLCL2, CDK17, WDR26, EXOC6B, CAMKK2, CFAP161, SMG9, POU2F2, CMC2, PPP1R21, GALNT11, TAFA2, RBFOX1, TNRC6A, PRICKLE1, SMYD3, CHD6, SUPT3H, BMPR1A, KCND2, TRIM9, ASCC1, CPT1C, SLC38A6

Column: supp_078804.121_Supplementary_Tables.xlsx-Table_S7-gene_name
Caption: Supplemental Material
Genes (81): NR2C1, RIMS2, PIGU, HSP90AA1, PPP3CB, DSCAM, RNF157, B3GALNT2, PTPRA, APBB2, GATAD2B, NEGR1, LRP1B, MFHAS1, CNTNAP2, RBM6, TMEM168, SNCA, EPN2, EIF2AK2, MED13, ATP2A2, COG7, MTMR7, ATR, MYCBP, KAZN, ASAP1, PLEC, CDKL2, DLGAP2, LRPPRC, DYNC2I1, CLCC1, SCAPER, RNF24, LYRM7, RBFOX1, RBPJ, UBE2B, OPCML, MACF1, RERE, KALRN, AEBP2, TCEA1, RUBCN, MALT1, CATSPER2, FOXJ3, MNAT1, DNAJC11, SACM1L, LSM14A, DNAAF9, CCSER1, GPHN, WWOX, CRYZL1, PCDH9, GLG1, IFT122, CFAP70, ACBD6, HDAC4, KLHL3, MON2, BCAS3, FAR1, ZNF638, RBM28, AP2A1, PHTF1, TPST1, NFATC2IP, ZNF25, UBE2K, GOLGA4, PEAK1, PIK3IP1, ANKRD13C

Column: supp_078804.121_Supplementary_Tables.xlsx-Table_S9-gene_name
Caption: Supplemental Material
Genes (33): SYNE1, PSMD11, CENPV, HERC3, MPP7, DDX1, ATP5F1B, ELAPOR1, PBRM1, ZDHHC11, DDX17, FSTL4, HMGXB3, SLC26A4, ZNF821, TUBB4A, RALGPS1, SYT11, RPS3, PIN1, LETM2, SLC11A2, SEPTIN11, HS2ST1, MATR3, PILRA, ADCY5, ZNF536, ARPC2, PURA, NAV2, MAP2, CPNE4
